Paper: PMC3225313
Source: Rummagene, which extracts columns of genes from supplementary tables. Genes are given as human symbols even where the study used another organism, and not in the table's order.

Column: 1476-4598-10-141-S5.XLS-Plan1-Unnamed_5
Caption: levels correlated to the metastatic phenotype in pancreatic cancer, we compared expression profiles from 1**5**  Additional File 5Table S3: List of genes differentially expressed between PDAC and metastatic tissue samples  Click here for file
Genes (311): ABCC4, ABI2, ACAD11, ADAMTS4, AGAP1, AKAP11, ALMS1, ANKRD40, AREG, ARHGAP12, ARID4A, ARNT, ARPC1B, ARRB1, ARRDC4, ASCC3, ATF2, ATF3, ATXN7L3, B2M, B4GALT2, BBS5, BCAR3, BCL6, BOD1L1, BRMS1, BTG1, BYSL, C16orf46, C1orf115, C20orf96, CAMK4, CAMKMT, CAMKV, CAND2, CARMIL1, CBFB, CCAR1, CD14, CD63, CDC16, CDK13, CDK2AP1, CEP70, CEP78, CHD2, CHMP2A, CHMP5, CHSY1, CLIP4, CNN3, CSF3R, CSNK1D, CSTPP1, CTBP1, CTNND1, CUL3, CYFIP1, CYTH1, DAP3, DAPK1, DAZAP1, DDX11, DDX3X, DHRSX, DIP2B, DIPK2A, DMD, DNAJC3, DNAJC9, DNMT1, DPYSL2, DST, DUSP4, ECE1, EEF1A1, EFNB2, EIF2AK2, EIF4EBP2, ELAC2, EMP1, ENOSF1, ENPP2, EPB41, ERBB3, ERBB4, ETAA1, EWSR1, FAM184A, FARSB, FCGR2B, FERMT1, FIG4, FNDC3B, FRMD4B, FTL, FUBP1, GGNBP2, GLDN, GLOD4, GNAQ, GNB1, GOSR2, GPATCH4, GPHN, GRK2, GTF3C5, HERC2, HIF1A, HNRNPL, HNRNPUL2, HOXA10, HSP90AA1, HSP90B1, IFI6, IGFBP7, IL4R, ING1, INSR, IRGQ, ITGAX, ITGB7, ITPR1, JAK1, KDM6A, KIAA1217, KLF10, KLHDC4, LAP3, LDHA, LEPR, LEPROT, LIMK1, LMO2, LPP, LRRC57, MAEA, MAGI1, MAP2K1, MAP2K5, MAP3K1, MAP3K14, MAP4K5, MAPK1, MAPK3, MARK2, MAX, MED12L, MFSD8, MISP, MLH1, MLLT10, MMP2, MRTFA, MTRFR, MXRA7, MYH11, MYO5A, N4BP2L2, NAV3, NBPF10, NCAM1, NCOA4, NDRG1, NDUFAF5, NECTIN2, NF2, NFATC2IP, NHLRC2, NKAIN2, NMI, NOP58, NOTCH4, NR2C2, NUDT1, NUDT16L1, NUMA1, NUP85, NUP88, OCIAD1, OGA, OSBPL3, P2RY1, PABPC1L, PACSIN2, PALLD, PALM2AKAP2, PASK, PAWR, PDAP1, PFDN1, PGGHG, PHB1, PHF12, PHLDB2, PHYKPL, PICALM, PIK3C2A, PLCB1, PMEPA1, POMP, PPP2R2A, PPP3CB, PPP4R1, PPWD1, PRKCQ, PRKD3, PRSS12, PSMD7, PTEN, PTPRA, PTPRB, PURB, RAB13, RAB2A, RAB31, RAB3B, RAB4A, RAD54L, RAN, RAPGEF2, RAPH1, RBM19, RBM47, RBPMS, RFC4, RNF122, RNF43, RPL15, RPS20, RWDD4, S100A4, S100A8, SEC31A, SECISBP2, SERINC3, SH3PXD2A, SIVA1, SLC25A23, SLC38A1, SLC41A1, SLC43A2, SLC4A7, SMAD2, SMAD5, SMDT1, SOBP, SORBS1, SPACA6, SPIN1, SPPL3, SPTLC2, SQSTM1, SRGN, ST3GAL1, STARD3, STON2, STRADA, STX12, TAB1, TACC2, TAF8, TAPBPL, TBC1D30, TCF12, TCTA, TDRD6, TFE3, TFPI, TGFBR2, TGOLN2, THBS1, THEM5, THOC2, THOC3, THOC7, THRB, TIAM1, TIAM2, TK1, TMEM33, TMEM50B, TNK2, TPD52L2, TRIM25, TSPAN18, TTC23, TUT7, TYK2, TYRO3, UBAC2, UBE2E3, USH1C, USP15, UTP20, VHL, VPS13A, VTI1A, WBP11, WBP1L, WDR37, WDR89, WIPF1, XRCC1, ZKSCAN5, ZNF385D, ZNF438, ZNF585B, ZNF586, ZNF652, ZSCAN18

Column: 1476-4598-10-141-S2.XLS-Plan1-Unnamed_5
Caption: mRNAs and 43 lncRNAs, being 34 intronic and 9 intergenic transcripts (See Additional file **2**)  Additional File 2Table S1: List of transcripts differentially expressed in PDAC relative to chronic pancreatitis and non tumor tissue samples combined  Click here for file
Genes (135): ACTG1, AKAP11, ANKRD40, ARHGAP12, ARID4A, ARPC1B, ARPC2, ARRB1, ASCC3, ATF3, ATP5F1B, AXIN2, B2M, BCAR3, C16orf46, C1orf115, CAMKV, CCPG1, CD14, CD63, CDC25B, CDH1, CDK2AP1, CENPT, CEP70, CETN2, COL1A1, CORO2B, CREBBP, CSTPP1, CTHRC1, CTNND1, CUL4B, DAZAP1, DEAF1, DGKQ, DIP2B, DLC1, DST, EEF1A1, EIF1AY, EIF4EBP2, ELF3, ENOSF1, ERCC5, FARSB, FNBP4, FOXN2, GLDN, GNB1, GPHN, HPN, HSP90B1, IFITM3, INSR, ITGB5, ITPR1, KDELR2, LDHA, LEPR, LRRC57, MAEA, MAP2K5, MBOAT2, MFSD2A, MRTFA, MT2A, MTA1, N4BP2L2, NBPF10, NCAM1, NDUFAF5, NFKB1, NISCH, NKAIN2, NLGN4X, NMI, NOP58, NOTCH4, NR2C2, NRP2, NUMA1, NUP85, OCIAD1, PASK, PAWR, PERP, PPP4R1, PRSS12, PTTG1IP, RALA, RAN, RIOX2, RPL36AL, RWDD4, RXRA, S100A6, S100P, SDC1, SLC25A23, SORBS1, SPICE1, SPRR1B, SRPK1, ST3GAL5, STARD3, STX12, STX6, SYNJ2BP, TACC2, TAF8, TCTA, TFE3, TGFBI, TGOLN2, THEM5, THOC2, THOC3, THOC7, TIMP1, TLE1, TMEM141, TMEM87B, TNK2, TRIM25, TRIM26, TRIP6, TUSC3, UQCRH, USP15, UTP20, VCL, WIPF2, ZNF644, ZSCAN18

Column: 1476-4598-10-141-S3.XLS-Plan1-Additional_file_3_Table_S2_-_Validation_of_protein-coding_genes_differentially_expressed_in_PDAC_by_meta-analysis_of_published_data
Caption: samples of pancreatic cancer, retrieved from the Pancreatic Expression Database [40] (see Additional file **3**)  Additional File 3Table S2: Validation of protein-coding genes differentially expressed in PDAC by meta-analysis of published data  Click here for file
Genes (22): ACTG1, ARPC1B, AXIN2, BCAR3, CD14, COL1A1, DLC1, HPN, ITGB5, MTA1, NOTCH4, S100A6, S100P, SDC1, STX6, TCTA, TGFBI, TIMP1, TLE1, TMEM141, TUSC3, ZSCAN18
